Paper: PMC6456568
Gene lists read by software from the paper's tables and supplementary files (Rummagene). Names were converted to human gene symbols, whatever the organism studied; row order is not kept.

Column: 41467_2019_Article_9614.nxml--Gene_name
Caption: versions (19 nt, 18 nt, and 17 nt) of sg-1 guide were assessed at 5**4**  Summary of IL2RGsgRNA off-target INDEL frequency analysisIL2RGLIN01287MPZL1SHQ1SMYD3ZNF330
Genes (5): IL2RG, NOAZFP, SMYD3, SHQ1, MPZL1
